Paper: PMC7643638
Source: Rummagene, which extracts columns of genes from supplementary tables. Genes are given as human symbols even where the study used another organism, and not in the table's order.

Column: CAM4-9-8216-s001.xlsx-sTable_2-Unnamed_1
Caption: attainment after selecting the most statistically significant SNP from each independent stature‐associated locus (Table **S1**)  Supplementary Material  Click here for additional data file
Genes (45): ARID1B, AXIN2, BMP2, BMP6, CAMK2D, CCND3, COL11A1, COL15A1, COL27A1, COL6A1, CTNNB1, DAAM1, EIF2AK3, FBXW11, FLNB, FN1, GLI2, GNAS, GRB2, IGF1R, INSR, ISL1, ITGB8, ITPR1, MAP2K4, MEF2C, NFATC1, NFATC4, NFKBIA, NPR2, PDE1A, PIK3R1, PPP3R1, PRKCZ, PRKG1, PTCH1, SOCS5, SP3, STAT1, SUFU, TGFB2, TLE3, VANGL2, WNT3, WNT5A

Column: CAM4-9-8216-s001.xlsx-sTable_3-Unnamed_12
Caption: attainment after selecting the most statistically significant SNP from each independent stature‐associated locus (Table **S1**)  Supplementary Material  Click here for additional data file
Genes (38): AIPL1, ARHGAP24, BARD1, C7, CCDC171, CEP192, COL8A1, CPVL, CTBP2, DIS3L2, EGFR, ENPEP, ERC1, ERICH5, EXOC4, GALNTL6, GPR78, HEATR3, HSD17B12, KLHL25, LIN28B, LMF1, LMO1, LRRC31, MAD1L1, MMP20, PDE1C, PHLDB1, POLR3B, RAVER2, RHBDF1, RSRC1, RTEL1, SLC16A8, SND1, TERT, TP53, YTHDC1
